Paper: PMC12187571
Source: Rummagene, which extracts columns of genes from supplementary tables. Genes are given as human symbols even where the study used another organism, and not in the table's order.

Column: CAC2-45-702-s002.xlsx-Supplementary_Table_S1-Unnamed_3
Genes (789): RNF227, TGFB1I1, GC, PSMB9, HMX1, CEMIP2, JUNB, TMEM40, GAP43, SLC1A1, MYO6, LIPG, WLS, PTGFRN, SLC35D2, NCOA7, ZNF239, CCN2, PTPRJ, MIF4GD, SYNJ2, HABP4, MKNK2, RIPK2, MISP, TPBG, FGFR4, ABCC9, SMC2, EFNB2, SCD5, SYNGR3, SYNC, DAG1, CAMK2A, EFHD1, METTL21A, AKAP12, CADM2, POLE2, POTEF, HBEGF, CDCA7, RRM2, ATAD5, FBXO2, TDRKH, TSHZ3, SERINC5, PCSK2, PIEZO1, TCTN1, EDNRA, SAMD14, MCM3, TGFB1, IFITM2, COQ10B, ZFP36, PINX1, CTNNAL1, RAP1GAP2, PTX3, DUSP14, MCM5, MID1, KDR, OCLN, NECTIN3, MYO1D, CCDC50, NUAK2, SACK1H, EPHX4, GNG12, TRIM22, PRSS8, CTDSPL2, PAM, CHRD, TMCC3, WDHD1, CELF2, PTPRM, KCTD12, PAWR, SCARF2, ITGA2, PCDHB5, MRM2, EPHB3, DUSP9, NHSL3, GBE1, LEF1, MFSD6, AHR, SAV1, OPTN, SMAD3, KIF26B, PRIM1, ANXA1, SPAG1, PLS3, DUT, PSME1, CPNE8, SDC2, KLHL25, SASS6, LOXL3, PPP1R18, MUC1, SPINT1, GSDMD, TNFSF13B, CLCN6, ANK1, FHL3, FGG, CRABP2, COQ8A, SH3GLB1, THEMIS2, CCND1, EPHA2, MAP2, MCM4, SLC2A3, PCBP4, ATF3, MLLT10, PLPP1, MARVELD3, MAPRE2, ABI2, SPTBN2, RND3, ARMC9, JUP, RFC5, MCM6, LACC1, SLCO4A1, EPPK1, KRT71, SLC9A7, ASF1B, IQGAP2, UBE2E3, ZNF423, SLC19A1, TMEM131L, BTBD19, SELENOW, ST3GAL1, COL18A1, SYT11, CDC7, STX3, ASPHD1, C1QL4, GUCY1B1, TTC9, P4HTM, SKP2, TNXB, SLAIN1, SLC1A3, EXO1, FAM43A, SH3BGRL3, PLEKHN1, ERAP2, MAP2K6, CBX6, MANBA, KIF11, TSPAN4, TUBB4A, HPCAL1, SPECC1, ANKRD1, NUF2, RGS12, TPD52, KRT8, ATG14, GJB2, ATP8B2, LIN28A, RAPGEF2, NCAPD2, CEBPD, SDK1, DAPK3, ATP1B1, CRIM1, PLAUR, PCDHB13, MICAL2, S100A6, ADGRL2, ADAMTS16, TUFT1, GPRIN1, NT5C2, SLC26A6, ACKR3, KNL1, TAGLN2, JAM2, MFGE8, BCAM, HSPA2, TMC4, AHNAK2, KXD1, ADGRL3, SAMD12, SPON2, SSTR3, PRKX, RAB3IP, CRYBG1, TRIM36, FILIP1L, CDC6, KCNAB2, CACNA1C, SMURF2, FOXJ3, TJP2, PRR36, HMGCS1, LTBP1, C1QTNF7, CSRP2, ITGB8, NPR1, CERS4, UGP2, AHSG, PLAT, PDLIM4, MAPRE3, TMEM205, CDH2, SHROOM1, PLEKHG3, AK6, DSP, CACNA2D2, KRT13, JUN, RAD51, WDR62, S100A11, PCDHA6, ANKRD13B, ZDHHC21, DHFR, SEPTIN2, PLD6, MXRA7, ACADS, SEC61G, ELFN1, LAYN, STAT3, MAN2A1, ASPM, VAMP8, ERMP1, SERPINE1, SGO2, TTC39A, PRIM2, PLS1, DTL, CYB5R2, RAD51C, RNF145, PDYN, FNDC3B, SSNA1, SGPP2, PCDH7, FDFT1, ANXA8L1, HSPA4L, FYCO1, IFIH1, ISOC1, ENO3, LARGE2, UBE2T, SPRY2, GJA1, GPR176, SPON1, SNCA, GP1BB, CNN1, RHPN2, HPGD, HELLS, ADAMTSL2, HGSNAT, PHLDA2, ARHGAP18, SELENOH, FILIP1, ITGAV, TMEM102, AKR1C2, ACTN2, SERPINI1, TJP1, TIPIN, ATCAY, HMOX1, TIMP2, ALKBH2, TOM1L2, PSMC3IP, CDC25A, HEXIM1, KCNK9, PRSS12, STAMBPL1, CADM1, HS2ST1, ITGB3, CALHM5, NCAPG2, SYNGR2, IGFBP7, RYBP, POLA2, MELK, PSMB8, RRAD, TAGLN, CTNNB1, MID1IP1, BMP7, CNTFR, CIBAR1, NCAPD3, PBK, TYMS, CDC42EP3, NUSAP1, BGN, DCLK2, ANXA5, PLOD2, TRAF1, SLC17A5, ZNF253, EPHA1, FANCD2, RHOQ, TLCD4, LIG1, ARHGEF16, CPAP, AGRN, CASP3, DMD, NPC1, TIMP1, CAP2, APOBEC3B, ZFTA, ZNF724, MAGI2, PDLIM5, PRSS23, GPR161, FZD6, ITM2C, KLHL23, RRAS, CAPN5, LAMB2, IKBKB, HMMR, PRNP, RASSF9, COL12A1, FADS3, ABHD3, PCDH10, SHB, TTYH1, GAB1, POLA1, CHI3L1, CLDN1, CYP1A1, FIGNL1, MND1, EPS8, CDCA5, UNC13D, PNP, DSC2, TLE2, MCM10, HSPB1, TFAP4, VCAM1, UBTD1, MMP12, OXTR, MSMO1, SKI, SYN1, LIX1L, ID4, CYSTM1, PCDH1, MBNL2, TPM1, ITPRID2, ARHGAP26, CMIP, ALCAM, COLGALT2, SDCBP, F13A1, VAV2, ITGA3, SDHAF3, PISD, KDM2B, TSPAN9, ANKH, RCN1, CAVIN1, RAB31, KHNYN, RANGRF, ZBTB24, PKIG, SLC16A2, PKP2, CALD1, SMC4, KIF4A, SYCP1, AURKB, CD36, DSG2, PPFIBP1, SHC1, GALP, BDKRB2, PPL, PLAU, MTCL1, RUNX2, MCAM, SPATS2L, PRICKLE2, CSDC2, SEMA3A, STOM, MAFF, CHTF8, SYDE1, BAIAP3, MICB, PLXND1, GALNT7, FGB, DOK1, ANXA3, SIK2, TNFRSF21, TK1, AXL, IL32, FBXO41, RFTN1, PLEKHA2, ITPR1, LIPH, MYOF, MYORG, EGFR, RAB11FIP1, HASPIN, ELAPOR2, TRIM47, PCLAF, TAPBP, LHX2, SLC67A1, LOX, SLC38A5, SATB1, KIFC1, DSE, PDLIM1, KLK6, CFLAR, TMEM63C, RAD54B, KREMEN2, GPRC5C, AKR1C3, PNCK, ADGRB1, TTR, ERCC6L, LHFPL2, ONECUT3, TCEA3, ZNF670, SKA3, UHRF1, DUSP22, ALDH6A1, SYNPO, PXN, MCM2, CRLF1, CGNL1, STING1, TNIP2, P3H2, IFIT1, SHROOM3, PBXIP1, IRAK4, RPS6KA5, BLTP2, COBLL1, RIPOR1, PELI2, ZNF532, PGM2L1, FLNB, SEC24D, RASSF2, SIPA1L2, LRP10, SLC39A13, DRC9, ERICH5, IGFBP3, BIN1, SYNPO2L, HOXB6, ACADSB, TLE1, BOC, ICAM1, KIF20A, AKR1C1, REXO1, GAB2, USP53, SLC3A2, KCNN4, JUND, TRIM67, PDZD4, ACP6, CAST, TNFRSF12A, FBXO5, ENO2, AKAP5, ATAD2, CDC42EP1, PRAG1, DDX18, TUBA1A, TRADD, IKZF3, LPGAT1, LIMA1, ACTN4, OIP5, NAV1, DCBLD2, PIMREG, WDR76, INA, MATN2, MLF1, GLUL, RHOC, PYCARD, GLIPR2, SLC4A4, SPAG5, LGALS3, TSLIG3C, TMEM63A, CDC20, GCLC, STAT5B, FDX1, RASA3, CRB2, GAL, NCAPH, KRT19, LLGL2, S1PR3, CNN3, MB21D2, ST6GALNAC5, MROH1, BLM, RAB3B, FLRT2, FSTL1, POLE, UBE2H, CALCOCO1, DNASE2, TMEM163, PDP2, STON1, SLC7A5, FOXC2, DCAF12, STBD1, MOXD1, COL6A2, PLXNA4, CDR2L, IGF2, PDE5A, CENPI, MCM7, ASS1, CLU, PEG3, NEGR1, KCNJ8, COLEC12, ZWINT, TM7SF2, GPC1, FRMD5, PCNA, PTP4A3, ORC6, RBL2, RASSF4, PCDH11X, CSRP1, STAP2, FAM111B, LAMA5, GYG1, TM4SF1, CAMSAP3, PLD1, PSMB10, ZNF691, CDK6, MOB2, NFATC1, NCR3LG1, PGBD5, ITIH5, FOSL2, LHX4, ALOX5, BMPR1B, S100A4, CTHRC1, SYT2, DHCR7, CRYGB, CA12, ZEB2, DUSP3, PHLDA1, CDCA8, AP3S2, TIPE1, TRIM29, PKMYT1, DCUN1D4, ADA, SOCS2, FAM124A, KTN1, GPRC5A, ITGA1, CCN1, CHAF1B, FRY, BDNF, KRT80, BRCA2, RAD51AP1, RACGAP1, REEP2, SYNPO2, PDP1, COL4A2, PSEN2, ENC1, PARP9, NFKB2, JAG1, CPLX1, ABCB11, NRCAM, COL23A1, NHERF1, KRT17, TMEM135, RRM1, IRX4, KRT18, TOP2A, BST1, TC2N, TPM2, KCNC1, RAB3A, PITPNM1, S1PR2, HLA-C, CTNNA1, VASP, SAMD1, ARL6IP5, PTH1R, GPC4, DTNA, CHD3, TXNIP, PLB1, ABCB1, PPP1R13L, FLNC, UGCG, E2F1, NACC2, SYNM, ZC3HAV1, SPARC, CGRRF1, RGS5, ARHGEF9, S100A16, SLC8A2, SETD9, HERPUD1, STEAP3, SP100, DST, FBLIM1, UBE2C, DTX3L, AP1S3, ZBTB18, ECEL1, SKA1, SNAI2, ITPRIP, HLA-E, SEPTIN4, TTC39B, AK3, NDFIP2, CDC45, NDRG1, KDM6B, CPA4, RAC2, ZC3H12A, TNS3, LAD1, KIF22, AURKA

Column: CAC2-45-702-s002.xlsx-Supplementary_Table_S1-Unnamed_8
Genes (462): PEAK1, CDH2, C2CD4C, SH2D3C, COL12A1, SEC24D, MVP, SLK, STAT5B, PHF19, ADM, ALDH4A1, GALNT4, BRCA2, PPP1R1B, ABCB11, FHIT, KIF4A, DNMT1, MZT2A, PKMYT1, GID4, ZFP36L2, C1QTNF7, LGALS3BP, GAP43, CCNYL1, RIF1, MFGE8, CCNB2, POLE, NFATC1, S100A6, CD2AP, COLEC12, ABCA3, CUL4B, GGT5, ATCAY, DTL, TAGLN, EPB41L1, EIF4EBP1, CD36, PNCK, INAFM2, CNKSR3, DENND5B, CCNB1, FNDC3A, MIS18BP1, EPHB3, WDR76, NF2, C11orf68, S100A4, DENND2A, DIAPH1, FABP3, MYLK, TSPO, MTCL1, COLGALT2, IGF2, LRIG3, TOP2A, NCAPD3, PDZD4, PPM1H, SLBP, PRSS23, LRFN1, TMEM67, LIMCH1, PSME1, DPY19L1, SLC26A6, RRM2, PSMB10, TTK, HMGCS1, LPL, TPM1, CKS1B, TFAP4, PLD3, ARMC9, ALDH1A1, CDC123, KIF23, ARL15, SMOC1, DUSP9, MKI67, BASP1, NAB1, AKR1C1, CYB5R2, LPGAT1, MOB2, PDIA5, MIF4GD, ECT2, LHX2, TMCC3, FRMD4A, DDX18, ARHGDIB, N4BP1, GEM, ADGRB1, PRRX1, ACTG2, PCDH10, MCM2, P4HA2, LMOD1, SLC16A3, PLCE1, FANCG, ADAMTSL2, SLCO4A1, DOK2, ZNF724, AURKA, GATA4, SUSD2, OTUD3, REXO1, MARVELD1, ARMCX4, EHD1, CTSL, GPRC5A, NT5E, PRIM1, ADAMTS16, SKI, UBE2L6, TMEM231, ARSJ, ARHGAP18, GAS2L3, ITPR2, GPR176, UBXN2B, SLC8A1, TSHZ2, LIG1, TPRG1L, KDM2B, PACS1, EFNB1, SLIT3, PLXNA4, SPAG5, DMD, POFUT2, VAT1, SIPA1L2, CCN2, ZBED6, PHLDB2, HEXIM1, CARD11, IL3RA, UBE2T, HHIPL2, KIFC1, UBIAD1, HELLS, IRX2, FDFT1, OVOL2, PPIC, LONRF2, FURIN, ZC3H12A, PPP1R12B, SH3BGRL, ADAMTS15, DSTN, ERAP1, CRYAB, CACNA2D2, CRYBG1, OXTR, AMOT, KIF22, PRELID1, SLC2A8, TRPC4, IFITM2, KIAA1191, WDHD1, NCAPH, BAIAP2L2, BMP7, TOM1L2, GMNN, KPNA2, VASP, JAG1, APOL2, FAM168A, TULP3, COL18A1, IGF1R, TYMS, SMAD3, IL2RB, NPHP4, DUT, ANXA1, LYN, CORO2B, TEX30, FLNB, CNTN5, INCENP, HRH1, GSTT1, SLITRK2, CSGALNACT1, DYNC2H1, STON1, RRAD, ITGA1, PLSCR4, MVB12B, CDC20, SEC61G, AHCYL2, PKIB, NCAPD2, ABCC9, KNL1, ODC1, KRT18, HMMR, FAM111B, PRKACG, MGP, MYO6, CRLF1, BAIAP3, FAN1, APOA1, KIF2C, BIN1, RRAS, SYNM, DLGAP5, GPX3, TLE5, AGO4, CEBPB, KIF26B, DNASE1L1, SIX3, TCEAL2, SMOC2, SEMA3A, JARID2, MXRA7, ACP6, RFTN1, SSTR3, SMC2, TM7SF2, MCM7, CHAF1A, MYOF, ZNF581, CDCA8, PPP2R5B, TNFRSF4, RACGAP1, GPRC5B, ORC6, ENG, SLC1A1, PLAT, PLSCR3, NUP50, CLASP1, PRIMPOL, MRFAP1, KREMEN2, ACTN4, ACTN1, SYNC, RND3, IL17RD, MCM4, RRM1, LOXL2, TAPBP, DRC9, EPHB2, PCLAF, NAB2, IRX4, TLE4, SOBP, CBX6, AHNAK2, LIFR, ACY1, NECTIN3, ANLN, CHI3L1, SERPINE1, TIMELESS, TRIM67, LOX, PTEN, ZNF568, PBK, GNPAT, UBA7, CHAF1B, GALNS, NIBAN2, TUBA1A, SLC4A4, CHRD, C1orf159, CNN1, TPP1, LCK, DCAF4, PDCD1, POLE2, SLC8A2, SEMA3C, DDAH1, KIF11, ATP8B1, COL3A1, NCAPG2, PAK1, PDYN, CLK1, STK10, PDLIM7, UVRAG, AFAP1L2, AURKB, DNASE2, SYNGR2, CDK6, SMC4, ITGA3, CPA4, OSCP1, SNAP25, AKR1C3, KLK6, EFHD1, BTBD1, PCNX3, GAA, RBM38, RAP1GAP2, MYADM, TNK2, POLA2, AKAP17A, MAP2, PSMB9, PREPL, KRT8, PDP1, NRGN, SOX18, BUB1B, ENO2, CKAP2, ISYNA1, HBEGF, PGBD5, PSMB8, TH, SLC1A4, ARSB, THBS1, ACADS, TGFB1I1, WSB2, RDH10, SPON2, CIT, PRIM2, FGF13, SFXN3, SASS6, KCNN4, IFT27, PRSS56, UBE2C, SLC2A3, LRATD2, KDR, FAM124A, IFI35, MEST, OCLN, SLC67A1, TC2N, VCAM1, PPME1, ALPL, FBN3, ASPM, SLC39A13, ESPL1, TYRO3, CLMN, CALHM2, MEIS3, ZNF669, NUSAP1, CADM4, PLK1, RNF5, DEPTOR, SACS, GBP1, COL26A1, PLAUR, KCNJ8, AP1S3, KIF20A, DCLK2, PTPRJ, GALNT6, ECEL1, RBL2, MASTL, EID2, FILIP1L, ZNF423, CBLB, FBLIM1, PLCD3, ZFHX2, ONECUT3, FHL1, DYNC2LI1, BDP1, MAGEA3, ASF1B, SLC22A23, ABCB1, S100A11, PCK2, ATAD5, LARP4, ITIH5, SPATC1L, IGSF9

Column: CAC2-45-702-s002.xlsx-Supplementary_Table_S4-Supplementary_Table_S4
Genes (98): LSS, SETD2, SPATC1L, ENTREP2, ZMYM3, WDR48, ADAMTS17, SHOX2, SNRNP70, ZNF75A, OTUD3, ADGRB1, AAAS, SART3, RBM5, CSMD3, DENND2B, EPM2AIP1, PCNX1, WDR6, HMCES, CDH4, TRIM45, COL23A1, NYNRIN, CACNA2D2, SCRIB, NSMF, SMURF2, FAM133B, FOXF1, ZNF577, CALM1, BRD1, MED24, TGIF2, MOB2, LIG1, ZNF512, EHMT1, PIK3R4, DPP6, LAS1L, CEP95, ZNF667, NRBP2, SAFB, MYO16, RAF1, MSL1, NEDD4L, TUBB4B, NEO1, PPP1R26, DCP1A, RPAP1, TRIM67, SYTL4, EVA1C, HNRNPA3, DPH7, XPO5, QRICH1, NISCH, NUP205, RBFOX3, KREMEN2, ZNF606, EHMT2, LENG8, ZNF251, LARS2, SUGP2, PTCD3, SLC8A2, PPP1R9A, POLG2, ELAVL1, CRTC3, TLE2, WT1, ZNF514, AKAP8L, MDC1, NICN1, FUBP1, MRFAP1, ZNF502, ZNF776, MLLT6, ESYT2, KHDC4, KMT2D, FTCD, HECTD4, LUC7L3, METTL3, NCOA2

Column: CAC2-45-702-s002.xlsx-Supplementary_Table_S4-Unnamed_4
Genes (83): SPON2, PPP2R2C, DDIAS, RRAD, SLC25A18, CCND1, UNC5A, CACNA2D2, TH, ITIH2, SYCP1, DUSP9, ADGRB1, CSGALNACT1, AKAP17A, BAIAP3, EGLN3, PPP1R14C, EOMES, FAM89A, ALOX5, NPPC, CCL25, MCM10, FAM124A, IGFBP3, COL8A2, CDT1, PALM3, ATCAY, PLB1, SOHLH1, KCNC1, MZT1, COL23A1, KCNIP1, BDKRB2, PEG3, NCAPG2, PLXNA4, NRXN1, DPF1, IL2RB, TUBB2A, ISX, SLC29A4, INSIG1, C12orf75, DEGS2, POMT2, APOA1, IL17B, WT1, DRC9, TCP11L2, MND1, OIP5, COL13A1, BLM, NUF2, LOXL3, ORC1, MRFAP1L2, NAV1, SHCBP1, AJAP1, TCF19, CDC6, ADRA2C, ADAMTSL2, CDCA4, CISD3, TMEM63C, PCNX1, B3GNT6, ZDHHC22, CRYBG1, WDR76, SERPINB1, SKA1, SERPINB9, ITIH5, GALP

Column: CAC2-45-702-s002.xlsx-Supplementary_Table_S4-Unnamed_12
Genes (93): POMK, TRIM67, AGAP2, EFHD1, ADGRB1, NAV1, SMOC1, PMEPA1, SLC26A6, SLC29A4, IRX3, ITIH5, COL23A1, CACNA2D2, HIPK2, ONECUT3, FBXO41, HGSNAT, COL20A1, SLC8A2, TPD52L1, DPP6, FAM124A, KCNC1, FAM43A, KIF26B, NTRK3, KCNQ2, IGSF9, PLB1, PTPRF, TSHZ3, ITIH2, NAP1L4, MLLT6, LRRC55, ZNF704, KDR, ASTN1, SLC22A23, LOXL3, TLE2, DES, ST6GALNAC5, TH, ECEL1, LTO1, CACNA1C, CERS4, TLE5, MICALL2, POMT2, SYT2, CCND1, VAV2, PPP2R2C, PDZD4, SCD, KCTD12, ZNF423, PEG3, TUBB, RBFOX3, SLCO4A1, LOC102723971, C1orf159, UNC5A, CAPN8, ZDHHC22, PLXNA4, CNTFR, CSGALNACT1, BIN1, MYO16, TMEM63C, NCOR2, PRR5L, FOXF1, BAIAP3, ATP11A, SERPINB9, PTPRN2, PTPRQ, FBN3, DIS3L2, AJAP1, MOB2, DEGS2, IGF2, TFRC, EHD2, CHRNA7, ANO9

Column: CAC2-45-702-s002.xlsx-Supplementary_Table_S4-Unnamed_15
Genes (193): GALP, CA7, INSIG2, AIF1L, SERPINB9, SDR16C5, ARHGDIA, SLC29A4, LDHA, TC2N, IRX3, CCL25, EOMES, CNTFR, KCNIP1, KLHL25, KCNC1, TP53BP2, PYCARD, NAV1, IGF1R, ARTN, CANT1, CPLX1, KIDINS220, LMOD2, LOC102723971, SPON2, PDZD7, ALDOC, MYO1C, EPHA1, SMURF2, FAM43A, IGSF9, LOXL3, CHRFAM7A, NACC2, UNC5A, WIZ, PEG3, CACNA1C, NKX6-3, DISP3, RRAD, KRT10, NCAPH, PMEPA1, AP1M2, MLF1, OPRL1, FBN3, ZFPM1, TMEM63C, B4GALNT1, IER5, SOHLH1, LTO1, RBFOX1, B3GNT6, TMEM184A, IQCJ, RASGRF2, CYP2S1, F10, C1orf159, CERS4, ACER3, RAB11FIP5, IGFBP3, PRR5L, AJAP1, TNFSF13B, PLB1, SLC16A3, TPD52L1, KCTD12, SLITRK2, MELK, ALOX5, BMP7, FBXO41, ANO9, ONECUT3, ADRA2C, SLCO4A1, ADGRB1, M1AP, VAV2, PGBD5, CAMK2A, ITIH2, DPCD, CAMK1D, CAPN5, ATCAY, FGFR4, NUAK2, COL8A2, BLOC1S4, ROCK2, EGLN3, PLXNA4, MLLT10, KCNB1, ALDOA, UNCX, CLIC1, CD9, ISG20, STARD8, NRXN1, CSGALNACT1, SERPINB1, ALPL, TCP11L2, TFRC, REXO1, HIPK2, ABI1, FOXF1, PLAUR, KLK6, TH, L1CAM, VDR, PGK1, TLE5, PHKA1, FAM20C, PTGS1, PFKFB4, COL23A1, P3H3, ITIH5, TSHZ3, CCND1, HTR1E, RBFOX3, TBXAS1, LITAF, RFC5, CALM1, KCNK9, WSB2, MICALL2, SORL1, PRSS56, DOK1, FOXA2, GJB2, MOB2, PTGES, KLHL23, COTL1, DIAPH1, DUSP9, KLF6, ZDHHC22, DEGS2, ZFHX2, ACKR3, CHRNA4, ABAT, DHCR24, MAP2K2, POMT2, LCK, BDKRB2, TUBB2A, MLLT11, KSR2, KIF26B, BAIAP3, H3C2, ELAVL1, CACNA2D2, FMN1, ST6GALNAC5, NHSL2, CHRNA7, SLC22A23, SYT2, INSIG1, NTRK3, APBA1, LOC102724428, DNAJC22, ZIM2, FAM124A, CCDC40, TUBA1B, MRFAP1
